Paper: PMC11747255
Gene lists read by software from the paper's tables and supplementary files (Rummagene). Names were converted to human gene symbols, whatever the organism studied; row order is not kept.

Column: 41598_2025_Article_85433.nxml-Table_1-Treatments; 41598_2025_Article_85433.nxml-Table_2-Treatments; 41598_2025_Article_85433.nxml-Table_3-Treatments; 41598_2025_Article_85433.nxml-Table_4-Treatments
Genes (5): C2, C3, C4A, C5, C6
